Gene lists read by software from the paper's tables and supplementary files (Rummagene). Names were converted to human gene symbols, whatever the organism studied; row order is not kept.

Genes (9): FAS, MDK, PLK1, CDK1, SPP1, GREM1, PTGS2, CCNA2, CDK4
Column: fphar-10-00532.nxml--Gene_symbol
Caption: RNeasy Mini Kit (Qiagen Sciences, Valencia, CA, United States) as described (Madala et al., **2**)  The list of human RT-PCR primers used in the studyFASβ-ACTINBCL-2SPP1MDKGREM1PTGS2CDK1CDK4CCNA2PLK1

Paper: PMC6533541
